Source: Rummagene, which extracts columns of genes from supplementary tables. Genes are given as human symbols even where the study used another organism, and not in the table's order.

Genes (10): ATP2B4 CFL2 CHL1 CYBRD1 NIBAN1 NPTX1 OSR1 PHLPP2 TCEAL7 TPM2
Column: JCMM-23-5200-s004.docx-2-TABLE_S4_Correlation_analysis_of_the_relationship_between_lncRNA_and_mRNA_1
Caption: The lncRNA‐miRNA and miRNA‐mRNA relationship pairs (Tables **S2**)  Click here for additional data file

Paper: PMC6653593
